Gene lists read by software from the paper's tables and supplementary files (Rummagene). Names were converted to human gene symbols, whatever the organism studied; row order is not kept.

Genes (32): FAM194C, ADRB2, UGT2A2, OR10G6, OR52K2, PCDHB3, CNGA4, STPG2, CACNA1C, THSD7B, TKT, MTHFR, ROBO2, PTCRA, ST3GAL1, CCDC122, LRP1B, MIER1, CDKN2A, MAGEL2, NDC1, VN1R5, OASL, VAV1, TNFSF18, ARFGEF1, GPX8, OR1L8, PHKA2, BUB1B, FHDC1, SH3RF2
Column: 13073_2019_679_MOESM6_ESM.xlsx-Table_S5_A-Table_S5_A_Candidate_neoepitopes_identified_using_pTuneos_Pre_RecNeo_from_MEL_21
Caption: run on this dataset and led to different numbers of candidate neopeptides (Additional file **6**)  Additional file 6: Table S5. A. Candidate neoepitopes identified using pTuneos Pre&RecNeo from MEL_21. B. Candidate neoepitopes identified using pTuneos Pre&RecNeo from MEL_38. C. Candidate neoepitopes identified using pTuneos Pre&RecNeo from MEL_218. D. Candidate neoepitopes identified using MuPeXI from MEL_21 (only retain neoantigen priority score>0). E. Candidate neoepitopes identified using MuPeXI from MEL_38 (only retain neoantigen priority score>0). F. Candidate neoepitopes identified using MuPeXI from MEL_218 (only retain neoantigen priority score>0). G. Candidate neoepitopes identified using neopepsee from MEL_21 (only retain neoantigen predition level is high or medium). H. Candidate neoepitopes identified using neopepsee from MEL_38 (only retain neoantigen predition level is high or medium). I. Candidate neoepitopes identified using neopepsee from MEL_218 (only retain neoantigen predition level is high or medium)

Genes (31): OR5K2, OR8B3, MED13L, FSHR, KIF14, IL17RA, ZYX, SLC10A2, ARFGEF1, CHD1, APOB, SLCO2B1, CPNE3, SEC24A, FSIP2, GLYR1, UTRN, CAMK1D, TAOK1, DOK7, AKAP13, SH3RF3, OR2L5, DICER1, SLC9A2, MUC16, PIK3AP1, GBP1, HDX, PRAMEF4, CCT8L2
Column: 13073_2019_679_MOESM6_ESM.xlsx-Table_S5_B-Table_S5_B_Candidate_neoepitopes_identified_using_pTuneos_Pre_RecNeo_from_MEL_38

Genes (62): EXOC8, GNAZ, AGR2, IFNA14, OR5AR1, OLFM4, MRPS5, KAT6A, MRPS17, TPP2, CCDC116, FBXO31, PABPC1, SIGLEC12, VIT, CARMIL2, ADGRB3, G6PD, MUC12, MGAT4A, UBE2W, PCDHB2, TTN, FBXO7, ELOVL2, ZFP90, MSI1, DNAH9, CCR1, TNR, EIF2B3, VANGL1, SEC24A, MB21D2, AKR1C1, E2F1, CHRM2, DNTT, KLHL7, BTBD1, HERC1, ATP6V1B1, LARP7, RAB3IP, NAXE, LIPI, BCL9, SLC43A3, ARHGEF19, DMXL2, ABCD1, ALMS1, ALPK2, PCED1B, SLCO4C1, FNDC1, KIAA1755, WDFY4, WDFY3, CFAP54, OR4F15, ACSL5
Column: 13073_2019_679_MOESM6_ESM.xlsx-Table_S5_C-Table_S5_C_Candidate_neoepitopes_identified_using_pTuneos_Pre_RecNeo_from_MEL_218

Genes (83): CCDC122, OASL, NYAP2, GOLGA6C, IMPG1, LRP1B, MAN1A1, CA10, ROBO2, PCDHB3, NLRP5, MTHFR, SLITRK1, LCP1, PRSS36, KCNJ3, SPMAP2, POTEG, NPAS4, THSD7B, SH3RF2, POU6F1, FBXL13, GRID2, EFCAB13, TKT, CDKN2A, ME2, HSF4, ADGRE3, CEP164, GPX8, MIER1, UGT2A2, ATR, NDC1, OR52K2, KLHL27, AGMAT, SORCS3, ARFGEF1, PHACTR1, STPG2, PCDHB11, FHDC1, CDC27, DRC11, CNGA4, PTCRA, COL17A1, MAGEL2, OR2T27, ST3GAL1, DNAH10, CACNA1C, OR8J3, OR10G6, OR1L8, ADRB2, DKK3, ASTN2, CYP2S1, LOXHD1, PHKA2, ANTXR1, TNFSF18, ANKMY1, TMEM200A, VAV1, VN1R5, PTPRQ, CARD14, BUB1B, WAC, UGT2B28, B3GALNT2, FAM194C, PRSS54, DDX17, CACNA1E, FAM47A, ANO6, DNAH6
Column: 13073_2019_679_MOESM6_ESM.xlsx-Table_S5_D-Unnamed_6; 13073_2019_679_MOESM6_ESM.xlsx-Table_S5_D-Unnamed_7

Genes (45): GLYR1, CPNE3, GBP1, SLC9A2, USP28, CAMK1D, SLCO6A1, SEC24A, LAMA2, POTEE, DICER1, ATP6V0B, SLC2A2, SLCO2B1, CCDC57, LDLRAP1, PHYHIP, ARFGEF1, TAOK1, PIK3AP1, SH3RF3, FSHR, ZNF205, HDX, MED13L, MUC16, KIF14, CCT8L2, PRAMEF4, UTRN, SLC10A2, NEK11, DOK7, RBP3, IL17RA, UGT2B4, ZYX, AKAP13, ZNF316, APOB, CHD1, FSIP2, OR5K2, CAVIN3, MPDZ
Column: 13073_2019_679_MOESM6_ESM.xlsx-Table_S5_E-Unnamed_6

Genes (46): GLYR1, CCDC57, USP28, ZYX, CPNE3, GBP1, CCT8L2, UGT2B4, APOB, UTRN, ZNF316, PHYHIP, KIF14, SLC10A2, DOK7, OR5K2, SLC2A2, ARFGEF1, MUC16, CAVIN3, POTEE, SH3RF3, MPDZ, SLCO2B1, TAOK1, ATP6V0B, IL17RA, OR8B3, CAMK1D, AKAP13, SLC9A2, LAMA2, CHD1, LDLRAP1, NEK11, SEC24A, RBP3, ZNF205, FSIP2, FSHR, MED13L, SLCO6A1, PIK3AP1, HDX, DICER1, PRAMEF4
Column: 13073_2019_679_MOESM6_ESM.xlsx-Table_S5_E-Unnamed_7

Genes (100): CELA3B, CCDC116, H1-6, ATP6V1B1, FNDC1, GRM3, DNTT, VANGL1, TPP2, CHRM2, TTN, DMXL2, HERC1, ARHGEF19, DLG2, TNR, OR4F15, E2F1, PCDHB2, CEACAM5, ALPK2, KRT1, SLC8B1, PRR27, AMPD2, KAT6A, CPSF4, BTBD1, CD200R1, ALMS1, PABPC1, RCAN2, ABCD1, MOV10L1, CFAP54, AGR2, RP1, FSIP2, DNAH9, UBE2W, AKR1C1, OR4C6, WDFY4, OR1D2, CCR1, IFNA14, RAB3IP, SIGLEC12, OR51T1, PLA1A, PTPRR, SLC43A3, SPATA31E1, ZFP90, LIPI, SLC16A10, GNAZ, SEC24A, EIF2B3, OLFM4, NAXE, ELOVL2, TENT5D, OR52N2, FYB2, HERC2, EYA4, MB21D2, MGAT4A, VPS39, MUC12, MRPS5, G6PD, OR4D6, SLCO4C1, LARP7, BCL9, MSI1, ATP1A3, CDC14B, TBX15, PTPRN, RYR1, PCED1B, WDFY3, MEFV, ADGRB3, EXOC8, FBXO31, KIAA1755, ACSL5, NRXN2, RYR3, GRM7, CARMIL2, OR5AR1, KLHL7, FBXO7, MRPS17, VIT
Column: 13073_2019_679_MOESM6_ESM.xlsx-Table_S5_F-Unnamed_6; 13073_2019_679_MOESM6_ESM.xlsx-Table_S5_F-Unnamed_7

Genes (50): DNAJC3, ADGRE3, LCP1, SULT1E1, GOLGA6C, NYAP2, GRID2, VN1R5, OR52K2, SH3RF2, HSF4, PCNX3, NDC1, CCDC122, TMEM200A, CNGA4, VAV1, MIER1, PTPRQ, CYP2S1, DNAH6, FHDC1, CDKN2A, SORCS3, FAM194C, BUB1B, CACNA1C, AGMAT, OASL, MTHFR, B3GALNT2, PHKA2, TKT, NOTCH2, ANO6, LRP1B, IMPG1, PCDHB3, CA10, ARFGEF1, COL17A1, ADRB2, TNFSF18, DEFB115, GPX8, PTCRA, DDX17, UGT2A1, LOXHD1, MAGEL2
Column: 13073_2019_679_MOESM6_ESM.xlsx-Table_S5_G-Table_S5_G_Candidate_neoepitopes_identified_using_neopepsee_from_MEL_21_only_retain_neoantigen_predition_level_is_high_or_medium

Genes (37): FSIP2, KIF14, GBP1, PRAMEF4, FSHR, OR5K2, TAOK1, POTEF, MED13L, HDX, GLYR1, PHYHIP, CHD1, TCP11L1, ZYX, CCDC57, NEK11, UTRN, APOB, SLCO2B1, DOK7, DTX2, AKAP13, MPDZ, OR8B3, SEC24A, LAMA2, ZNF205, DICER1, CAMK1D, MUC16, IL17RA, CPNE3, SLCO6A1, POTEE, ARFGEF1, SLC9A2
Column: 13073_2019_679_MOESM6_ESM.xlsx-Table_S5_H-Table_S5_H_Candidate_neoepitopes_identified_using_neopepsee_from_MEL_38_only_retain_neoantigen_predition_level_is_high_or_medium

Genes (79): MRPS5, CHRM2, NRXN2, MB21D2, DNTT, CARMIL2, KAT6A, ATP1A3, AMPD2, PCDHB2, NIBAN1, OR4F15, MOV10L1, CFAP54, ACSL5, VIT, VANGL1, HERC1, E2F1, RASA1, MGAT4A, PTPRR, GRM3, BCL9, SIGLEC12, SEC24A, GRM7, OR5AR1, TNR, AGR2, ABCD1, DMXL2, AKR1C1, DLG2, EXOC8, OLFM4, CCR1, OR4C6, PTPRN, CDC14B, DOCK4, VPS39, ADGRB3, BTBD1, IFNA14, GNAZ, LARP7, ALPK2, LIPI, EIF2B3, FBXO7, ALMS1, PABPC1, MUC12, KIAA1755, TMEM18, ZFP90, RYR3, OR1D2, PRR27, TPP2, TTN, SLCO4C1, CCDC116, CD1E, ATP6V1B1, TENT5D, RYR1, CD200R1, EYA4, SLC43A3, WDFY4, PRG2, ELOVL2, DNAH9, SLC8B1, ARHGEF19, MRPS17, MSI1
Column: 13073_2019_679_MOESM6_ESM.xlsx-Table_S5_I-Table_S5_I_Candidate_neoepitopes_identified_using_neopepsee_from_MEL_218_only_retain_neoantigen_predition_level_is_high_or_medium

Genes (173): LRRC4C, ZNF675, NLRP11, CTC1, TMEM132D, PARD3, GDPGP1, TMCO4, ACADSB, ADGRL2, BSN, WDR11, CDH12, DNAJB4, KLHL4, PHLDB2, EGR4, PATJ, ZNF507, ABCA13, DCAF4L2, CDC27, GRID1, GALNT5, EPB41L5, BCAR1, OR6N2, PROM1, LAMB4, OR6K6, MYO6, GALNT13, TICAM2, LRIT1, FAM47B, RYR2, ATP8A1, SDK2, MUC16, COP1, NOS1AP, RASGRF2, ITGA9, LATS2, MYO7B, SPEF2, H2BC11, SIDT1, SEMA6A, SREBF2, NTNG1, TMEM174, GPR137B, EGF, STAB1, IGFBP1, FYB1, PCDHB9, NUTM1, RPL7L1, IQGAP3, PNPLA8, OR4A5, TRPA1, ABCA9, OR9Q2, TAS1R2, KCNJ4, CHRM4, HERC1, ATP5MK, SHOX2, TDRD7, SETDB2, ABCA6, CPA4, UGT8, FRMPD1, KRT14, USH2A, NDUFA10, EDARADD, INTS2, RIF1, CTNND2, PRAC1, TUT1, SERPINB8, KCNA5, KCNV2, ATP1A4, CHRNA4, SLC17A3, MYOCD, PXT1, ASPM, PAPPA2, C5AR1, TENM3, GSDMC, DNAH3, ZNF827, GRM3, MTA1, KCNH1, FOXP4, CA7, PLCG1, VGLL3, DUSP5, SNX20, CR2, MCOLN2, ATG9B, OR4K5, OBSCN, WDR33, PLB1, VPS53, BPTF, GLYATL1, LRP1B, ZNF16, MGAM, CCR6, TTN, MROH2B, SACK1B, ELAVL4, KIAA0232, APMAP, PEX5L, PTPN23, VWF, PIK3C2G, APBB2, ARHGAP36, PRDM10, TMED7-TICAM2, KRAS, GABRA1, PROX1, TGM1, SLC39A4, TSPAN11, BOC, SPATA31D1, GCN1, CSMD3, PDIA5, JAKMIP1, AIFM2, PGR, FREM1, DRP2, OBI1, DGKB, OR7G1, STPG2, DQX1, MYPN, POP5, DOP1A, OR8B8, S100A12, SLC26A6, PIEZO2, GABRB1, VPS8, WDR49, MPEG1, SLMAP, PCDHGB1
Column: 13073_2019_679_MOESM11_ESM.xlsx-Table_S10_A-Unnamed_2
Caption: obtained from pTuneos Pre&RecNeo module, this neopeptide ranked in the first place (Additional file **11**)  Additional file 11: Table S10. A. Candidate neoepitopes information obtained from patient CA9903 in Rizvi cohort using pTuneos Pre&RecNeo. B. Candidate neoepitopes information obtained from patient CR9306 in Snyder cohort using pTuneos Pre&RecNeo. C. Candidate neoepitopes information obtained from patient CR0095 in Snyder cohort using pTuneos Pre&RecNeo

Genes (831): KIF5B, EIF2S1, SLC22A8, AGR3, GSG1, ANKRD30A, STOML3, ARSB, SLC2A10, ALX4, CLDN14, TIMD4, SLC41A1, RECQL4, DSCAML1, MYO5C, CTF1, HAPLN1, BACH1, ZKSCAN2, PLG, SALL1, PUS1, CYP4F3, PIGS, ARHGEF17, DSC2, CDK19, NXPE4, CPLX4, PLCB1, NUP62, GARIN5B, RAPGEF5, WDR75, DCPS, MADD, PDE9A, LRRC18, OR8S1, CYB5R4, CYP2C19, CSMD3, GJB5, VWA5B1, SLC6A1, MKLN1, SPTBN2, RYR1, GABRQ, ZNF473, MEGF6, DYNC2H1, ADPRH, PAOX, SLC38A4, PLCB3, R3HCC1L, ASPM, GAS2L2, FAM3C, OTUD5, DOCK11, MYH7B, SORL1, RANBP17, SNCAIP, CAPN13, ATP10B, LRRC74B, MSH3, ACTG2, LYPD4, GCC2, SPATA16, TMEM209, COL2A1, SCNN1D, JAK3, HTR1A, P3H2, ERN1, PIEZO2, TSEN54, ARHGAP33, OAS3, PPOX, DNAH6, TMEM100, SCARA3, INPP5D, ALB, DUS3L, TM4SF4, CACNG3, CNOT12, H4C8, HDAC9, ECM2, ZNF536, GRAP2, NR5A2, ARG2, SNAP91, CLCN1, TRPA1, COL7A1, PHTF2, TCOF1, USP9X, ERBB4, HACD3, IRX6, CACNA1A, FAM13C, CYP4F12, TMEM168, MYB, DNAH8, TLR3, PAK5, NRK, PCDHGA3, EYA4, COL3A1, GTF2E2, ASXL3, RHAG, KCNMB3, POLDIP3, KRT8, ERBB2, CPO, ZNF347, PTGIR, ATP8B1, SMG8, DYRK2, CDS1, VN1R2, DCX, TNFRSF12A, EFNB2, NCR3LG1, AP3B2, BEST3, GBP4, QTRT1, LEPR, SCTR, CCDC180, AKAP11, KCNJ4, HAS1, OR5K3, TGFBR1, MUSK, DGLUCY, COL18A1, PCSK5, KLHL30, GAD2, LGR5, CNTLN, SLCO1B3, ZNF510, CLEC5A, SHC3, TMPRSS15, HCAR2, CEP192, NEO1, PRDM1, ANK1, SMIM8, WDR87, CASQ2, MCF2, ZNF268, RXFP2, FREM1, CACNA2D3, QPCTL, FAT2, LRRIQ4, ATP7B, ZNF462, CYP4F11, CDAN1, ROBO2, NFATC1, TTN, BRAF, SCAF1, PCDHB12, ABCA9, CWH43, PIKFYVE, KLHL13, FAIM2, TACR1, MTMR12, CELA3B, TRPV1, MYO1D, RASIP1, SLC35E1, NLRC4, CDH23, SIGLEC1, AKAP4, ACTN2, SNRPB, RUBCNL, BNC1, PKD1L1, MICAL2, MSH4, CTDP1, RLF, TRIM62, LAT, FBXW9, PWWP3B, TRO, HSPA12B, WBP1, CDCP1, RC3H1, TRPM6, FCN2, CD84, PCDHB9, KCNK5, TCHHL1, TBX3, SHANK1, CPED1, SLC17A5, KDM2A, ARFGEF3, PTRHD1, SLC4A4, CBLL1, DUS1L, NUP214, LRRN1, MYH2, TIGD4, ROS1, ZG16B, ACVR1C, CLEC4M, PDCD11, LIG1, GALNT11, ZC3H18, TRIM42, OR2L8, LRBA, CRYBG1, STAU1, TMEM125, GPR137B, GLMP, ATP2B2, ANKFN1, TRIM21, GPAT3, TTLL8, STXBP1, FBXL6, MCTP2, ZNF605, ANO4, SULT1E1, GRID2, ZNF534, RP1, NUP93, PRRT4, PCK1, PGBD5, CNKSR1, TRIM58, XPOT, ANK3, MEGF8, ZP1, KIF24, RPS6KA6, IMPG2, DNAH10, ACAN, KSR1, PCDH15, MAP3K13, TMEM175, QSOX1, TNS2, TMEM132C, TENM3, BAIAP2L2, NCKAP5, GFI1B, URB2, MMP26, MIEF2, ZNF398, SANBR, FRY, IGHMBP2, ACOD1, ISX, FLACC1, PCDHB13, PRDM11, UGT2A1, FAM227A, GABRA3, RBMXL2, DMRTA1, CYP1A2, FA2H, TGM3, CAD, FGA, SCN2A, PADI6, GGT6, TRPM8, MAST3, CSPG4, CRACD, TMEM39A, ORC1, IRF6, ATP13A5, HBG2, PCDHGA8, HERC6, ZSWIM2, COL6A5, EYS, LRP2, AKAP1, ALPK2, SLC26A8, MGAT4D, MYCBP2, AGRN, CEP290, HEMGN, UBA6, TMEM181, MAT1A, PCDHGA1, AK9, MAP3K6, XRN1, CFAP70, SLC25A41, ACSM2B, ZNF517, PCLO, PCDHB7, ELOVL4, GPC1, EPRS1, KIF5A, CCDC175, RIMBP2, ALK, ATP1A4, NPAS4, MUC5B, COL8A1, ADAMTSL3, CRYGB, ZEB1, RAB41, CRY2, EGFLAM, SLAIN1, DDR2, ECE1, KIF6, OBSCN, ITGB4, RAI2, FBXO30, IARS2, COL9A2, NPY5R, SDF4, AGBL3, TONSL, CACNA1E, TOP2B, MNDA, SDR16C5, ACADS, OR51V1, EHBP1, SPEF2, LRIT3, APOA5, ZNF575, ABTB3, FOXJ3, CBX8, CUX2, SDK1, TGFBI, ASXL1, ATP8B4, DPPA4, BPTF, SHROOM2, SLK, MYH1, FMO1, FLT1, AFM, SI, PCDHA9, RBM28, ADH1C, NRF1, SLC7A13, CCDC68, OR4F6, MTERF4, BCLAF1, MYO18B, PTPRG, CACHD1, NLRC5, RIGI, PCDHGA6, COL6A3, ACTN3, CNN1, OTULIN, MYO15A, NES, BCL2L12, CFAP53, CNGB3, TMEM222, DLEC1, ADCY10, PEA15, DNAH1, XIRP2, RECQL5, KHK, VWDE, NCOR2, BCAM, GABRR2, ZNF831, SGF29, ANGPT1, NOC3L, PDCL2, LIPA, CERS4, CLEC16A, CUL7, VPS53, LIMCH1, ARHGEF16, TESMIN, SLC12A3, THEM5, PLCL2, RAI1, TNFSF10, PTPRM, APOLD1, ZNF229, SLC13A2, QRICH1, GRIA1, OR5L1, CFAP47, DSG2, SCN4A, CCDC170, MTMR3, PGAP2, USP25, SLC15A1, UGT1A1, DNAH17, ALDH1L1, DNAH5, ELL2, GNB2, THNSL2, AGAP1, CRYBG3, ZC3H4, HOXA5, GIT2, TSPAN14, LYST, REV3L, APOBR, MSH2, LARGE2, CAND2, IL21R, DISP3, CUL2, VWA5B2, CCDC102B, PIK3CG, MDN1, NFIX, ASCL2, ANKH, APEX2, NLRP1, SLC26A11, DPYSL5, NELL1, MROH2B, CNTN4, OR13C9, GAA, SEM1, NLRP4, MTFR2, ITGA10, JPH2, SHANK2, SLITRK6, PRKG2, RASSF9, SLC25A46, UGT2B7, ZNF717, PRR12, HYDIN, DMPK, OR6C4, A2ML1, HLTF, CETN1, MOCOS, ABCA1, RAB44, BLM, CHL1, GALC, PIK3C2A, PCDHA10, ACSS3, TIMM44, GRIK3, NADSYN1, SCN7A, UNC80, PALB2, KIAA1217, CNOT1, NLRP13, BCL9L, CATSPERT, LMNB2, SPATA31E1, KLC3, ADGRG4, LAG3, SH2D6, OSBPL7, ERVV-2, RNF8, PCED1B, LMF1, SERPINB2, FBRSL1, LIPI, SYNPO2, TNNC1, CNBD2, GLRB, HMCN1, VWA3A, TEN1, CPT1A, KALRN, DNM1L, OTUB1, GRAMD1B, C6orf62, RGR, MTMR4, LAMA3, ZNF491, CHD6, HRH1, CCDC134, DNAI7, PRDM12, MUC16, CYP19A1, MCM9, ZSWIM9, NCF2, BRINP3, CNOT6, ACVR2A, XDH, LRIG3, COL14A1, NR6A1, PCDHA6, ANXA7, PAPPA, NUP35, SLC27A2, PASK, LMNTD1, SLC44A3, ATXN1L, GADL1, OSGIN1, PTTG2, PREX2, SRSF10, VWA8, MACROD2, TNR, STARD3NL, EBF2, EPPK1, KCND3, LIX1, PPP1R9A, GRIN3A, TNRC18, IRF8, ATP11B, LRP5, ATP5MC1, DNAH9, SLC11A1, SH3RF1, ABI3, PIK3R1, NDUFA10, CD163L1, CDH9, GPX6, MUC7, INTS2, ADNP, CHRM3, ZNF483, SCNN1B, TAX1BP1, GPRC6A, ARHGAP31, STEAP2, MGAM, KRAS, PML, AFG2B, DHX40, CFHR5, SEC62, ZNF565, PLEKHG7, FPR1, SPEG, ELF5, OR1B1, ZNF586, CNTF, EVPL, SCG3, MGA, SLC17A6, CSMD2, AAK1, ARHGEF12, ERICH3, CHST6, KLK11, FAM3B, CSF3R, CACNA1C, TMEM74, DEFA6, PAH, FOXJ2, FYB1, TRPC6, TAB2, FBXL22, MIDN, ZC2HC1B, FAT4, CD19, ARID3C, OR51S1, KIF20B, LRRTM4, PNPLA7, KAT14, PLAGL1, ZMYND12, DET1, TTLL10, DDX60L, EPB41L4B, CALCR, AMMECR1, HAL, PHYKPL, TACC2, RAD51AP2, SMAP2, SCARF2, PLP1, DCBLD2, SLIT2, ACSBG2, NPHS1, PCDHA5, ZNF827, GASK1A, SERPINB13, ITGAX, PKIA, TRERF1, ZNF775, GDF5, SERPINB10, ADAD2, BRPF1, ARHGAP17, PTPRO, HAVCR1, CFAP54, PTPRB, CGNL1, EFCAB8, ADGRL3, MRPL49, LRRIQ1, OLFM4, DIDO1, BEND4, APBA1, KCNN4, LRRC45, FATE1, SCAF8, AMDHD2, FLAD1, OGFRL1, TECPR1, ITPRIP, ZNF579, RREB1, DCAF17, USH2A, OR8D2, DNAH7, UTRN, APOB, ZSCAN20, FAM219B, TNRC6C, SLC17A2, NPRL3, CYP4F22, OR1L3, PDE5A, ZNFX1, CKAP5, GOLGA6L2, ZAP70, FBXO46, OR2L2, PTCHD1, PCDHA4, SLC12A4, KDM5B, PPP6C, ATP10D, FAM124B, OR51D1, CPXCR1, POLR1B, ZDBF2, STK11IP, PMS2, CUZD1, SUSD2, NPR2, SCN3A, PEG3, LPIN2, PAX3, MAML3, GALNT13, OR4K17, ANTXR2, FASN, CXCR2, BICDL2, SCN5A, ABCA12, RYR3, ARL9, MYL2, H4C11, FNDC1, MAD1L1, KL, SSBP4, RTKN, NHSL1, STAB2, OR4C12, BICRAL
Column: 13073_2019_679_MOESM11_ESM.xlsx-Table_S10_B-Unnamed_2

Genes (175): ALG3, KIAA0319, COL24A1, SLC22A10, KAT2A, PLEKHG6, SPTBN2, MAP3K4, CYP11A1, TGFBR3, CEP120, CXCR5, TEKT5, TDP1, CNTNAP5, OR4D5, ARHGAP6, SLC17A6, PCLO, ZBTB37, CHGB, DOK1, LIG4, GPR75, IRAG1, SLC38A4, ELOVL2, ASCC1, CD7, CFTR, LTBP4, WDFY4, UBE2J1, GDAP2, MAPK4, APOBEC3D, SCYL2, KAT7, DENND2A, SLC9C2, ZAN, NPY4R, PLA2G6, DMBT1, PRUNE2, ZNF560, SCN9A, KIF5B, MUC16, F13B, HRG, LIPE, GFY, FLG2, ASZ1, XIRP1, DLG2, RAPGEF4, PCDHB1, ENKUR, ATP13A5, LYZL2, NDN, EIF3E, LAMC1, INSR, A1CF, PLCH1, PPP2R1A, NF2, MYH4, DSC3, DCAF7, CR1, LRRIQ3, CFAP92, BNC1, PLCB1, CANT1, SNAP91, COL22A1, MCTP2, AHNAK, TTC9B, FNDC1, IL19, CLEC2A, FASTKD1, CAMK2B, HARBI1, FLNC, MARK3, GSTA4, SURF2, RPTOR, SWT1, PLXNB3, MSL3, FFAR2, RGS1, PTGFR, RB1CC1, LTF, CRACD, CLCN1, TMIGD1, FMO1, RPH3A, POFUT2, GRB2, CIART, DCTN1, CD163L1, SORCS1, HOXA2, TRPM6, OR10J4, NXPE4, SPEG, SERPINI1, DNAH5, OR2G6, GNPTAB, UNC5D, USP38, PDIA4, SEMA6C, RIN2, POP1, CPLANE2, SACK1B, EBF2, ANGPTL6, UBASH3B, NOP56, PTPRD, GPR161, BAP1, CHRNA4, ANGEL2, LMO7, RAG2, PSG5, DPEP3, ALDH1L1, ME3, DOCK3, ZBBX, OR6S1, CNOT12, DNAJB6, FBXO39, CRH, INPP5B, APC, TNFRSF21, BRINP3, ADGRB1, ADAMDEC1, CDH23, JAK3, BMP5, ANKRD50, SLC17A4, MYT1L, MPPED1, NPM2, PADI1, PPP1R12A, PLSCR5, OR5AK2, PCED1B, SYNJ1, INPP5F, SNX9
Column: 13073_2019_679_MOESM11_ESM.xlsx-Table_S10_C-Unnamed_2

Genes (19): PABPC1, ARFGEF1, HSD17B7, GPX8, CDKN2A, SMOX, PHKA2, LARP7, OR8B3, AKAP13, CAVIN3, SEC24A, KDM1B, TKT, UTRN, MRPS17, EXOC8, SRP9, MRPS5
Column: 13073_2019_679_MOESM3_ESM.xlsx-Table_S2-Unnamed_2
Caption: amino acid similarity matrix. The human reference sequence proteome (release 89 based on genome GRCh**3**)  Additional file 3: Table S2. Experimentally confirmed immunogenic and non-immunogenic peptides in melanoma from Carreno et al. (ref. [15])

Genes (337): LINS1, ITGAE, VKORC1L1, GADD45GIP1, COL5A3, NLRC3, LARP1, SBF2, FMN1, BAHD1, MRAP2, MYOF, CLSTN3, KIF16B, CAD, FANCC, DHX38, TNRC6C, PCYT2, PSD3, CHST14, ATP2A2, BRD9, IK, BCAR3, SEC24B, EVA1A, ESPL1, PLEKHG4B, CYTL1, SPATA25, PRIM2, MED4, GPC5, PI4K2A, EXOC4, EPB41L3, MOSPD3, TFAP2E, HDAC4, TPCN1, KMT2D, NQO2, TENT5C, UNC119B, RPL5, COBL, RALGAPA2, VAV1, AXIN2, ZNF717, SENP5, PSMF1, CD5L, ST6GALNAC3, URI1, ANKHD1-EIF4EBP3, POLR3A, CHPF, DNAJC18, FLII, HHIP, CLEC4F, BRF1, PRDM11, SAA2-SAA4, PCDH18, WDR76, PARP4, HEG1, NFKB1, CLDN1, SORL1, FBN1, PCED1B, PLXND1, MBNL2, NELL1, AGAP3, MAP3K1, ECPAS, CNOT10, SETD2, DOLPP1, RABGGTA, TRMT44, RAP1GDS1, ASH1L, GPR65, ZFAND4, TRIM24, PTCD1, TUBGCP2, GPBP1, KIFBP, PDE1A, AP4B1, CYYR1, FCGBP, STX11, ARRB2, LYPLAL1, LMF1, PHIP, ZXDC, PCTP, KRT18, STON2, LSG1, SLCO3A1, NBPF12, TUBB3, IFNGR1, CSF1R, WDFY3, SLC17A9, TTN, PPM1K, GAA, NRP1, NCAPD3, POU5F1B, EPHA2, SLIT2, TBC1D15, AP4E1, PCDH1, ACSL5, PABPC5, MAFA, GPLD1, NPAP1, ADAMTS12, ACSBG1, ZNF835, TNS3, B4GALT5, PIAS4, PRDM1, POP7, ZBED4, FYCO1, MXRA5, MST1, COL5A1, TESPA1, GPRIN1, PARP10, ARHGAP39, HECA, HEATR6, KRAS, RPS6KL1, ZBTB21, ZFYVE27, ZNF586, ERCC4, BRAT1, CSGALNACT2, FAT1, MICALL1, SLFN12, ZNF335, KIFC2, IRF2BP1, LYN, IFIT5, CDK13, CHST1, HEYL, TDRD7, SWT1, S1PR1, DNAAF9, ATP8A1, CIITA, CCDC146, ZNF827, TMPRSS3, SEC31A, MAGEA6, SLC25A22, ZNF25, CAPN7, DBR1, FIBIN, ITGB4, ENPP6, SLC30A5, IQGAP2, ARID5B, FPR1, CRP, SRSF6, SLC27A4, TBX19, RINL, KRABD3, MAP1A, KATNAL1, ADCY9, DDX42, KCNG4, RAPGEF5, ABCB5, SPATA20, TBX15, EXOC6, CETP, KCNJ2, ANPEP, PDGFRB, SON, ST8SIA4, ALMS1, GNB5, GSE1, CASD1, ALB, ADAM9, STK17A, PCNX3, MUC15, SH3PXD2B, MELTF, AASS, STS, ZC3H13, NUP98, KCNA7, NOL6, ITPRID2, PHLPP1, COL5A2, C1QA, FLNC, CCAR2, SMG6, CADPS2, DPYD, MCTP2, ZNF653, PCSK7, DLG1, SUMF1, MMP19, AVIL, ATR, KLHL23, CDH13, TP53, TBL1XR1, SORCS1, OPTN, ARRDC2, SH3TC1, EXPH5, HRNR, MED13, KRT6B, PCDH19, FKTN, ASXL2, MEF2D, RND3, API5, UBAC1, ZFP62, ZFP91, FASTKD3, ITGA5, ATXN7, FLNA, ZNF32, ZNF263, FAM171A1, NCLN, ARAP3, CFI, SAMD9L, FGD3, OGG1, KLHL36, C2CD3, CYTIP, TAF8, TMEM144, ZFAT, NAXD, SH3TC2, BCL9L, DMD, NBEA, SP140, PCSK6, TIGD7, INMT, DLL3, LRRK2, KCNT2, SCIN, NICN1, CCP110, ZCCHC4, LRR1, PRR14L, FAH, SRBD1, BLM, RNF10, RBM6, MEP1A, SELENOP, DCLRE1A, CSNK1E, IFT140, GPATCH8, TRIM35, ADH6, HEXD, BLVRB, APLF, STIM1, SCN9A, CEP164, FAT4, ATP5MF-PTCD1, TNFRSF10D, ASGR2, EDEM1, CTTN, CD3E, HECTD4, FREM1, ALKBH4, ADNP, PKHD1
Column: 13073_2019_679_MOESM9_ESM.xlsx-Table_S8_A-Unnamed_3
Caption: on this dataset respectively and led to different numbers of candidate neopeptides (Additional file **9**)  Additional file 9: Table S8. A. Candidate neoepitopes identified using pTuneos from 7 samples in Zacharakis et al., Tran et al. and Gros et al. B. Candidate neoepitopes identified using MuPeXI from 7 samples in Zacharakis et al., Tran et al. and Gros et al. (only retain neoantigen priority score>0). C. Candidate neoepitopes identified using neopepsee from 7 samples in Zacharakis et al., Tran et al. and Gros et al. (only retain neoantigen predition level is high or medium)

Paper: PMC6822339 (part 1 of 2)
